Gene lists read by software from the paper's tables and supplementary files (Rummagene). Names were converted to human gene symbols, whatever the organism studied; row order is not kept.

Genes (8): F2 F8 ATP5PF F5 F9 F3 F10 F7
Column: ijn-14-499.nxml--Formula

Paper: PMC6333390
